Paper: PMC8063424
Source: Rummagene, which extracts columns of genes from supplementary tables. Genes are given as human symbols even where the study used another organism, and not in the table's order.

Column: 12969_2021_536_MOESM1_ESM.docx-0-Gene
Caption: MAS with her febrile episodes, and the responsiveness of MAS in other situations to IL-**1**  Additional file 1
Genes (11): NBPF15, XAF1, HNF4A, ZNF320, NCF1, LIPA, NUP62, PRAMEF2, SEZ6L2, SPATS2L, SLC7A11

Column: 12969_2021_536_MOESM1_ESM.docx-1-Gene
Caption: MAS with her febrile episodes, and the responsiveness of MAS in other situations to IL-**1**  Additional file 1
Genes (11): PXK, CD44, MFGE8, DHCR7, BANK1, TNFRSF1B, ITGAM, KLRK1, TYK2, DNASE1, FCGR2A
